Paper: PMC11770931
Gene lists read by software from the paper's tables and supplementary files (Rummagene). Names were converted to human gene symbols, whatever the organism studied; row order is not kept.

Column: 12887_2025_5424_MOESM2_ESM.xlsx-Supplementary_table_S4-Unnamed_3
Genes (226): SAMD14, LRWD1, PPP1R21, RGL1, BARD1, UGT2B17, CCDC24, TFAM, CALD1, TNFSF4, FCER2, ZNF672, WIPI2, ITGB1BP1, PLXNB3, HCAR2, SNCA, CALHM2, PLXNC1, IMMT, PATL2, CSF3R, SRD5A1, MLKL, CLEC11A, PLOD2, TMEM40, SLC2A9, TMC4, BBS2, CLEC4G, RESF1, GET1, FXYD6, PEAK3, RNF8, RAB6B, HLA-DRB1, MMRN1, PJA2, FLVCR1, MARCHF3, SH3BGRL3, POFUT3, SIRT1, SSH2, MBOAT1, CC2D1B, ERAP2, ASNS, RAPGEF2, VARS2, LPAR1, PPCDC, CETP, FOXRED2, SNN, BEGAIN, ASAP2, FLCN, TRIM24, RAB27B, NRBP2, F13A1, SLC12A3, CMTM7, CA1, CAVIN2, SLC37A1, CAPN2, DUSP12, SCNN1A, TRMT112, FAS, PTGDS, PSTPIP1, ARHGAP31, AKAP7, ZCCHC14, SDC4, RASA4B, CALR, EEF1AKMT3, TUBGCP2, VEGFA, CFAP410, PRTFDC1, MDC1, HCAR3, SRRD, BRD7, COL6A3, EVI5L, RGL4, GRAP2, PPIF, LCP2, GLIPR2, FUCA1, MYL5, ZNF701, ENGASE, PROSER2, MAP3K7CL, RMC1, NOTCH4, SERINC2, RAD21, FGD2, TRAPPC1, CD209, HLA-G, ROGDI, ANKMY1, UBE2Q2, FRAT2, TPM4, TOMM40L, LRATD2, PALLD, XRRA1, NFRKB, NOA1, GAS2L1, D2HGDH, HOXA9, OAF, SNX11, CD79A, OSGIN2, ZYX, SFTPD, CXCL16, TUBB1, C14orf132, TRIM10, AASDH, PYCR2, GUCY1A1, IFRD1, NAP1L4, MGLL, ADCY3, BTN2A1, GPM6A, PLXNB2, RALGPS1, PLPP6, COPS6, RUBCNL, AVIL, SSX2IP, ODC1, RASGRP3, HLA-DOA, EXOSC6, TPK1, RPN1, RHOU, REEP5, SLC25A24, FCGR2B, HLA-E, IGFBP7, TNFRSF25, GUCY1B1, LYRM4, EHD3, ACP5, DYNLRB1, RNPEP, PVR, IGSF9B, BCKDK, MMP25, RNASE3, CAMK1D, ZNF616, TNK2, ZC3H12C, CEBPB, FCN1, PGAP6, VRK3, SLC12A1, DPEP3, AGAP1, RPL17, SRD5A3, ALAS2, IPMK, NLRP3, CRISPLD2, PTCRA, CHN1, SLC41A2, BMF, ACRBP, FAM89A, DHRS9, NDUFV3, ATP9A, PHOSPHO2, KCNK13, ANKH, TNFRSF8, PSD3, ADRA2A, DTX2, EXOC4, TRAF3IP3, FES, CAPN11, GP1BA, TSPAN13, ABI3, CDC42SE2, EMB, ST7, SNTB1, C1QB, ZNF586, FCGR2C, CDCA7L, TPSB2, NAGA
